Paper: PMC12540408
Source: Rummagene, which extracts columns of genes from supplementary tables. Genes are given as human symbols even where the study used another organism, and not in the table's order.

Column: fimmu-16-1665608.nxml-Table_1-Genes
Genes (9): WWC3, ULBP3, PTPN6, KLRC3, SH2D1B, GAPDH, KLRC1, CSF2, TNFRSF10D

Column: fimmu-16-1665608.nxml-Table_3-Gene_name
Genes (9): DSP, NUCLEOLIN, ACACA, LTF, PKM, FLG2, HRNR, AZGP1, HNRNPA2B1
